Gene lists read by software from the paper's tables and supplementary files (Rummagene). Names were converted to human gene symbols, whatever the organism studied; row order is not kept.

Genes (13): FBF1 ZNF391 DENND6B PLXNB2 TNIP1 MESD TRIM65 TRIP11 GGNBP2 PLEKHG5 GOLGA6L10 SCFD1 TESC
Column: fcab236.nxml--Cerebellum
Caption: beta = 0.30, SMR SE = 0.085, SMR P-value = 3.81 × 10−4; see **Table 1**  Results from genome wide SMR analysis using GTEx eQTLs from Cortex, Cerebellum, Frontal Cortex, and Blood, and ALS GWAS SNPs, where SMR P-value < 1 × 10−3GeneSCFD1TRIM65TRIP11MESDC2CortexFBF1ZNF391PLEKHG5Frontal cortexDENND6BGOLGA6L10TESCBloodGGNBP2TNIP1PLXNB2

Paper: PMC8545614
